Paper: PMC13631182
Gene lists read by software from the paper's tables and supplementary files (Rummagene). Names were converted to human gene symbols, whatever the organism studied; row order is not kept.

Column: v1.xml-Table_1-In_vitro_preliminary_screening_percentage_inhibition
Genes (10): C6 C2 C5 C3 C9 PLAC8 C4A C7 C12orf57 SUPT20H
